Paper: PMC8130382
Gene lists read by software from the paper's tables and supplementary files (Rummagene). Names were converted to human gene symbols, whatever the organism studied; row order is not kept.

Column: 12864_2021_Article_7676.nxml--GGA_first-last_position
Caption: Molecular Function, based upon genes annotated to each category, can be observed in Table **4**  WebGestalt to 10 most relevant enriched categories for Biological Process, Cellular Component and Molecular FunctionSOX6;MYOD1GPRC6A;RWDD1;KCNJ11;MYOD1RWDD1;KCNJ11;MYOD1SOX6MYOD1GPRC6A;CALHM4;CALHM5;CALHM6;KCNJ11GPRC6A;CALHM4;CALHM5;CALHM6;FRK;KCNJ11GPRC6A;CALHM4;CALHM5;CALHM6;COL10A1;FRK;KCNJ11TRAPPC3LKCNJ11RPS13RWDD1SOT3A1L;HS3ST5FTLHS3ST5NT5DC1
Genes (23): PLEKHA7, HS3ST5, TRIB2, LPIN1, KPNA5, ABCC8, RWDD1, FAM162B, KCNJ11, FRK, COL10A1, SERGEF, DSE, RPS13, FTL, GPRC6A, TRAPPC3L, KCNC1, MYOD1, USH1C, NUCB2, NT5DC1, PIK3C2A

Column: 12864_2021_Article_7676.nxml--Significant_Associated_Gene_s
Genes (9): RWDD1, SOX6, TRAPPC3L, FTL, KCNJ11, RPS13, NT5DC1, MYOD1, HS3ST5

Column: 12864_2021_7676_MOESM7_ESM.xlsx-Additional_file_7-Unnamed_1
Caption: list with detailed information about the 32 genes is provided in the Additional file **7**  Additional file 7. List with the 32 genes annotated within a 1-Mb window of significant CNV segments
Genes (29): PIK3C2A, RFX6, FRK, USH1C, SOX6, CALHM6, KPNA5, GREB1, SERGEF, CALHM5, RPS13, HS3ST5, KCNJ11, TRIB2, MYOD1, NT5DC1, FAM162B, DSE, COL10A1, GPRC6A, TRAPPC3L, NUCB2, FTL, RWDD1, PLEKHA7, ABCC8, ZUP1, LPIN1, KCNC1
